Paper: PMC13315911
Source: Rummagene, which extracts columns of genes from supplementary tables. Genes are given as human symbols even where the study used another organism, and not in the table's order.

Column: 41598_2026_54966_MOESM3_ESM.xlsx-S2_table-TT-DMGs
Genes (777): TMEM131L, KHDC1, MSL3, DYNLRB2, CLIC6, MOXD1, PPFIA4, IL20RB, FAM162B, RTN4RL2, GDF7, EFNB3, CDK2AP1, DSCAM, ABCC10, SLC35D3, INAFM1, DZIP1, ARPC3, MPP7, PRDM5, DENR, SDK2, KCNA1, NR2E1, MBP, DCLK2, FFAR1, PLAU, PCDH10, DGKG, TMEM80, SREBF1, RIPK4, TGIF2LX, CA8, ACVR1B, LVRN, HECW2, SH3BP4, PTF1A, LCE3A, H3C1, CFAP99, TAMALIN, SULT4A1, KCNC4, CD81, ST8SIA6, LAGE3, ACRBP, EFS, FLNC, COPG1, TROAP, SIAH3, VSTM2L, TBX18, SH3RF3, ATP5MF, MSANTD3, C1orf115, C10orf88, DNAJB9, H2AJ, FAM78A, POLA1, NAT16, UBE2V2, IL34, F2, ZNF662, MLXIPL, ESRRG, RFPL2, CARD14, H4C11, PPM1E, ANGPTL2, HMGCS2, KDM2A, KCNK13, EIF2S3, BEND6, HMGN4, FAM156A, ZNF880, CRIP1, GPR75, ARHGEF10L, NIM1K, AKR1B1, HSPA14, GATA3, SLC17A6, POMP, GRWD1, ADPRM, OR11H4, SPAG4, MOV10L1, TRABD, ROPN1B, METTL22, ACP3, BANP, GPX3, HCK, IFI16, FPR2, TIGD2, H2AC11, CHST8, ZSCAN18, COLEC11, CHST10, HILPDA, VCX, SERPINB13, ZNF805, MEPE, TRAPPC10, ZNF71, ZNF285, COL20A1, CLEC14A, PLAAT5, C1orf210, F2R, WDR11, P2RX4, H1-5, NHERF2, DEPDC7, BMP8A, ZNF613, ADAMTS5, PUS3, NLRC5, SPDEF, ADH1C, EXOC1, RIN3, ZNF256, SLC16A2, FAM50B, AKR7A3, SSMEM1, NOP2, IRX5, ZFP82, MAOA, TMEM171, CDIN1, RPRM, FGF3, ANKRD7, CYP2E1, IL23A, PIGL, STC2, PRDM13, BAHD1, KCNH8, DNAH9, GSX1, CTXN3, ADRB2, PHF21B, TMEM88, CCKBR, CAB39, KCNK10, YJU2B, KLF3, ADGRA2, CASP10, GPBP1, MRPL27, MTNR1B, ZC3H4, ZIC5, DRG1, LYPD3, NTSR2, NTRK2, SLC45A4, GABRG3, PLA2G2F, MYH7B, MX2, TLR4, FRZB, RINT1, ZNF790, RBX1, PKDCC, GALR1, SPAAR, CD3G, SFR1, APOBEC3C, PABPC4L, CUX2, NCDN, DTX2, HOXD9, NECAP2, CIDEA, OR2AK2, YBEY, POU3F2, SRRM4, VEZT, C1orf94, DNAH1, LPCAT2, ATP6V1B2, WFS1, GYG2, NXNL2, LAYN, JAM3, EMX2, KCND2, NGB, MT1G, SMIM45, LEP, CD320, SKOR1, ZBTB40, AMZ1, HSPB1, TMEM278, RNF222, ZNF300, ATRNL1, MSL1, RAB39B, MN1, KDM6A, FRMD1, SP1, SYS1, NPY5R, RAB5A, ACOXL, KAZALD1, ERG, VANGL2, MLX, DOK6, WWC1, PRXL2C, MFSD6, BHMT2, PCBP1, LRP10, CXCL5, SLC13A2, POF1B, GTF2E1, ANKRD34B, LSR, ZC3HAV1L, SYBU, CCDC184, DIP2A, CRYBA4, FOXF1, HUWE1, WDR70, HSPBP1, SIX2, SVIP, ARHGAP10, ZPBP2, DDX11, MGRN1, HHEX, CCDC8, DBNL, S1PR4, ANKRD33, CCN1, LYPD6, RASSF10, KCTD8, ICOS, USPL1, HPDL, RHOT2, COPS6, TMPRSS4, NSG2, UPK1A, TCF24, FKBP2, HMX3, NKD1, SLC44A3, SCGB1A1, SNAI2, ADGRL3, OLFML3, LAMB1, DNAAF5, HAAO, NWD2, CRB2, FBLN1, LHX4, TMEM213, RBM20, DCAF7, NKX2-2, TMEM265, DNAJC5G, ATP6V0C, BEX4, IGFBP2, GTF2I, GLP1R, PRLH, FGF16, RBFOX1, HNMT, DDX21, OLIG1, ITGA4, COX14, MED12, ZMYND11, OAT, ZNF589, C5orf52, MSRB1, SLC6A11, RNF130, CD55, ZNF829, TOR4A, PLEKHG6, JPT2, SLC32A1, LGR6, GPC1, PON1, CRTAM, MRI1, SUSD1, SOCS6, KIAA1586, ALDH3B1, SLC25A14, NKX6-2, JMJD8, ATP2A2, TNFAIP8, SLC6A20, ZNF471, TMEM185A, KRT75, RIPPLY3, BIRC2, NOD2, KLHDC1, SHISA3, GPR83, NANOS1, NUPR1, DRGX, BARX2, DDX3X, HAND1, NHLRC1, RAN, RPGR, MPC1L, FHL2, CORO2B, AKR1A1, DCK, H3C6, KIAA0232, CCL25, LNPEP, POR, GLE1, MT1A, ABHD12B, SOX9, TXLNG, TESMIN, CIART, DYNLT5, APOBR, DTX3L, HOXB5, DRC8, PUSL1, DLEC1, EVC, DEPDC5, DYRK4, SYT6, EFCAB9, PTBP2, UNC80, ATP5MC2, SCAF1, BOD1L2, TIGIT, TANC1, RBP1, SNX19, SNAP47, TMEM59L, RAB22A, SMIM10, NOTUM, PGPEP1, FAM110C, WRNIP1, SFRP1, PDGFRA, ANKRD37, ZKSCAN8, SYNDIG1L, CYP2S1, ITGA11, GRIA3, DENND2D, PRSS8, GLB1L2, ZFPM2, VENTX, STX16, DDIT4L, GMNN, TCL1A, ALDOC, SOX14, RAB6C, HDAC6, NKPD1, SH3BP2, KRT9, EGR4, PRDM16, PEX5L, NDUFB10, SALL1, DACT2, PPEF1, SYT5, RAB40C, AOX1, CDK5R2, PPM1M, CTSW, PAX6, INSM1, GLUL, HDAC1, HYCC1, POLR3E, PDE1B, GPR148, TCEAL2, RASAL1, LIMCH1, EMP1, DLX6, ACHE, GRIN2D, DLGAP1, LRIG1, TAF1, LIPC, LRRC42, SSNA1, ADAMTSL3, GET3, ITGB3, ZNF431, PMAIP1, NUDT2, PHACTR4, FAM184B, MED12L, ZC3H12A, GSC2, NLGN3, EPHA7, POLE2, ATP2A1, ARRB2, PROSER2, TRNP1, MAL2, PCK1, ISL2, KCNA5, MIPOL1, DRC1, RPRML, ZNF677, ZNF518B, NLGN4Y, ZMIZ1, KCNA6, MCTP2, KRT17, KLHDC7B, MMP16, H1-1, COL7A1, PPP4C, PIEZO2, NUTM2A, TRIP6, GPD1L, BCL2L11, ADAM8, PHKA1, GPNMB, CD19, AHR, DNAH12, UBLCP1, PCDHB7, SFN, PPIA, DYSF, ATXN1L, SFRP5, LDLRAD4, MAN1C1, LTV1, NIPAL4, FANK1, CNTN4, PGS1, CASD1, PRR18, POM121L2, FKBP1B, PTGS1, MYZAP, ACSL5, IGSF9B, CHST2, MAP3K8, FAM110B, AP5M1, TMEFF2, TRAPPC2B, CDH20, LY96, MEIOC, OPTC, C12orf56, OR1A1, FOXA3, DNM3, FGD4, DLG3, TIMM23, MANEAL, CDIP1, EBP, PLCH1, DSC3, STOM, SCGN, TMEM178B, GAS1, TRMT10C, CA10, RSPO1, LAMC2, GLIS1, SLC25A38, PENK, GNAO1, PCDH11X, TXNRD1, ACTA1, LMX1B, GPR150, MYOD1, TSPYL5, ZNF154, NUDT9, GPR152, C1GALT1C1L, KIF26A, PITX3, ADCY2, SRRT, CILP2, CD22, FAM135B, SLC7A2, DRD1, C11orf96, ATP1B2, FZD6, ADAM33, BARHL2, GPR15LG, SEMA4B, SLC35C1, PTPN18, UBXN2A, MAFA, TCIM, LRRC34, SLC10A4, HNRNPA1, FAM174C, ST14, CD8B, TUSC1, VSIG1, CYBA, NKX1-1, DNAJA1, ATOH1, TCF15, ABLIM3, HAND2, MX1, ITGA8, ETV5, ZNF532, HMG20A, FBXO44, TSPAN16, GLI2, FAM174B, CMAS, HOXD4, CXCL12, PTGER2, H4C5, UQCRQ, APOBEC3G, NSA2, TRAPPC2L, PEX13, ZMYND10, SCOC, NISCH, PDE4B, MAFB, LRRC8B, GPR17, GDF6, OTX2, ZFP42, NKX2-3, FAM194C, SLC46A3, WEE1, ZNF83, CSF2RB, H2BW2, GRIN2A, MDGA2, RBMX, APCDD1, ENO4, MBNL2, LRATD1, C11orf58, CCDC194, RBM42, CETN2, OGT, CENPV, BMPER, FOXE1, NKX6-1, BRS3, BNC2, HSD17B2, OLIG2, TBL1X, C10orf53, KAT7, NRN1, PALD1, TIMM23B, HELT, FRAS1, NUP50, RSPH6A, BAIAP3, ALDH3A1, ADRB1, EXTL1, NOVA2, CEP112, ARHGAP45, HOXD11, HBQ1, C5orf47, TRAF3, VAMP5, EXOC3L4, GRIPAP1, FGFR2, PRDX1, CDO1, FIMP1, DPPA5, KLHL36, ITGB4, FASLG, ICAM5, IPO9, FOXA2, CCSER2, CACNA1H, DOCK1, SRP72, ENPP5, TNK1, RAD51B, SLC13A5, HECA, CCR10, ENPP4, TMBIM6, NPR2, WDR48, TWNK, CDC37, GAS2L3, SNTG2, CEBPZOS, ANKRD53, SERPINE1, MUC17, FOXRED2, INHBA, GAREM2, CA12, PTCH1, MUC5B, CD9, RGS14, PRSS21, NAP1L5, PCOLCE2, KIT, NUS1, WIF1, KIAA1217, HACD4, CCZ1, MCTS2, CELSR1, ADARB2, TNFRSF25, CDCA7L, PPARD, C6orf120, LMX1A, SULF2, ANG, FAM237A, PWWP2B, EPSTI1

Column: 41598_2026_54966_MOESM3_ESM.xlsx-S5_table-gene
Genes (1881): WHRN, RALA, MMP24OS, DELE1, FOLR2, ZNF507, CD300E, ZNF512, NISCH, DFFB, SMARCE1, DUS1L, RCOR3, ZNF790, PRR14L, SNX6, ZCCHC3, GPR155, UBE2O, GCAT, ZNF852, PCMT1, FAM20A, PTMS, CATSPERH, UQCRQ, CHRDL2, CYBB, DPT, WBP1L, SIGLEC7, C9orf40, RAB35, CD53, FGF7, TCEAL2, SSH1, PLEKHG2, RPL15, HEXB, PIGP, GRHPR, NCBP3, UBE2F, CPM, ZMYM6, ZNF616, LARP1B, FBRSL1, GLT8D1, TEP1, VDR, SAA1, SP1, CHD6, CAPZA2, ESRP1, ATP2B4, DNASE1L3, ETNK1, C8orf82, GTF2H1, OSBPL7, TMSB10, RSPO3, TRMT44, CFAP119, ZNF487, TBC1D25, LRRC14, UBE2N, CYFIP2, SMCO4, FKBP11, BRAP, OTUD7B, SLC25A36, ASB2, ARHGAP21, CCL21, AKR1A1, ZNF768, BAIAP3, PTPN7, TMEM223, PIEZO1, RAD9A, SIDT2, PUSL1, RBM25, MPEG1, ZNF217, CDKL1, PDLIM5, RETREG1, HEMK1, ZNF281, RNF122, HAS1, PRICKLE3, IL6, ZC3HAV1, INTS11, TOB1, NAB1, UFL1, ZNF580, IKZF4, STRAP, UNC119, CYTH4, PPM1L, PIGU, MORN4, ACSF2, PHF12, IPO11, ABHD17B, SFTPD, LRRK1, C12orf75, ZC3H4, ACTC1, DOP1A, PRKRIP1, MTMR3, CD276, HEBP2, GGA1, TMEM169, PEX14, NELFB, MCTS1, POU2F1, USP13, CEP170, MAPKAPK2, PRKCD, ZNF33A, GBP5, RNF19A, DPM3, DCTN1, REEP6, SMUG1, RASD2, VSIG4, SLC7A1, GTF2IRD1, IRF2BP1, BRICD5, DAAM2, NOD1, TRIM14, ZKSCAN3, CCL24, NDRG4, OAF, ABL1, FEZ2, MIER3, TIMM13, KDF1, ZNF226, COP1, SFPQ, TJAP1, C1QC, ZNF30, SGPP1, UGGT2, GMPS, UNC93B1, MAP1LC3B, CYB561A3, MARCKSL1, PDIK1L, PHKA2, PRF1, CDC37L1, GTSF1, MFSD1, GGT7, GNG8, ATL3, PRTFDC1, DENND1A, SAMD14, CLK3, NPEPL1, IFT20, DHRS11, NCF1, ZNF205, CLUH, FBXW2, USP1, TRIP12, THOC2, MEDAG, TOR1A, CBLC, TXNDC5, TMEM250, WDR83, ACP2, F13A1, ZNF579, C5AR2, TINF2, R3HDM2, DGAT1, LRBA, PSMC1, C15orf40, AKAP5, ARPC3, IFT57, MEMO1, COPRS, SPRYD4, DGCR8, DDX21, DLX5, SDCBP, SYF2, ANP32B, SLC38A12, MUTYH, ARL16, ADTRP, EIF2B3, COPS8, MEN1, MTMR7, GPM6B, SAP30, AP1B1, FUT4, HGF, ALKBH6, KIAA0232, UBAC1, BLCAP, THYN1, SLC25A38, WDR44, SCG5, CROCC, BTBD8, TGFBR3, ZNF420, ZNF791, FOXJ2, SLC31A1, LYSMD2, CCDC80, NDUFV3, SSR3, UBN2, RPP21, PTOV1, TRMT2A, DDX19A, LIMD1, MPPED2, SPMIP4, MT1A, ATG4C, ZNF638, HDAC7, ECPAS, CSKMT, PFKFB1, LIPT2, HOOK2, E4F1, ASAP1, WIZ, CD177, HSPA5, TCF7L2, NDUFA2, ACO1, HK3, PLA2G12A, TMA7, KATNBL1, HSPB7, CTDSP2, SGSM3, ZNF717, LDHA, TM4SF19, FMC1, CDK5RAP3, PRDM5, TEX2, DNAJB9, DIS3L2, SOAT1, CRBN, NDST1, FNBP4, SACK1F, CDS1, LRR1, ZNF581, USP30, CRELD2, NNMT, EIF4ENIF1, COX6C, CHST6, MOGS, CNPY2, CNIH1, NFRKB, PPIC, MLXIP, RHOT2, TSEN2, GUCA2A, XPO6, CCND3, NOL4L, CROT, HNRNPA0, SPDYE5, NIPAL2, GREB1, LYVE1, SMAD1, IGF2R, GZMA, MED22, PPP3CB, TRABD, ALOX15B, ZNF16, PNN, ZNF140, TRIM13, TTL, AGPS, KIAA0753, SS18L2, FBXO31, PHACTR1, CPXM1, LILRB2, PRPF40B, KDM4B, SERINC1, NUDT13, ZNF652, ZNF891, VSNL1, TMEM116, LYPLA2, SETD7, TBC1D13, PPP2R3A, CD80, CMSS1, SMN1, SNRPE, ZNF630, ADIPOR2, SLC22A4, NEK8, ZHX3, KIF9, DDX50, NEB, INTU, TCERG1, MTIF3, ALKBH7, PIGM, FBXL19, KDM5B, RASSF1, MRPS31, PVR, NDUFA13, C1orf35, RSU1, RPS19BP1, HDAC1, PYHIN1, ZDHHC3, DOK2, PLEKHJ1, WWC3, ZNF766, OCIAD2, NRBP1, CDK18, VOPP1, MYH9, COQ9, FDCSP, FERRY3, TMX4, MMP9, MRPL42, EPB41L3, CHPF2, FRAT1, SNX17, SAV1, BRAF, SYNRG, ZNF394, LRP5, CUEDC1, AP1M2, HIPK3, NRN1, FLVCR2, GNLY, SNAP47, TANGO6, ERMARD, SYNM, COX5A, LRP10, PCYT1A, ZNF207, SASH3, ZNF292, NDUFS5, KRT6B, ANKZF1, PARP14, RGS3, UQCC6, CPTP, TLNRD1, OCEL1, CD38, OXSM, AIG1, ALDH1A3, RECQL5, CDK10, C11orf24, TPM3, RNF10, B3GNT3, ZNF41, GPAT4, YWHAH, SLC48A1, FAM3C, FLT3LG, CDC42BPG, TUT1, PRMT7, ATP1B3, YIPF5, TELO2, FIZ1, ADCK5, INO80E, PRR3, SNRNP70, SLC37A4, ACTR1A, RBBP4, TMEM150A, CD300C, ZBTB37, RAB5B, CFH, SLC15A4, SEPTIN8, TUBB6, ZNF24, SPTAN1, SPCS1, JOSD1, TRMU, UBQLN1, ZNF14, UROS, RAB5C, TENM4, AOX1, DEMA1, MCCC1, SH3PXD2A, IMPA2, RAD52, FLNC, KIAA0040, ST3GAL2, TARBP2, SHISAL1, TMCO6, GOLM1, RIC1, CLEC10A, ZNF317, TARS1, ZNF250, ZNF431, ATP5IF1, FUNDC2, LMTK2, KRT5, IRAK1, YAE1, PLA2G2D, KCTD15, ELAVL1, EFEMP1, DRC4, ZNF430, TRIM62, MMGT1, GPATCH4, PARP16, ARL2BP, AP3M2, NCOR2, CALM2, UQCR11, COMMD3, CD163, SRSF8, ZNF282, MAP3K6, C3orf62, BRI3, NME4, TEPSIN, HELZ2, S100A8, DAB2, ZNF433, POMP, SELPLG, HSD17B4, CCT4, ASB1, KMT5B, TRANK1, IVD, LY6G5C, IFI27L1, ZNF287, ACAP3, PI3, FAM131B, ARPC5L, SRP14, GLG1, CCDC191, PPOX, SLC35F6, ZNF517, SLC35D4, RAMAC, IFT38, RERE, EHD1, PNP, CCL19, HDHD5, CCNYL1, CD84, PARD6G, AEN, FHL1, THAP9, ZNF678, CNOT11, ARHGAP39, ZFC3H1, ZNF629, ZNF789, RNF216, RORA, RAN, NARF, MOB1B, EXOSC5, LMBRD1, IKBKB, MID1, SEC14L1, BTG1, C19orf53, NHSL3, NCOA5, CAPN10, FDXACB1, ZNF264, STYX, ATAD2B, PTGDS, WFS1, TAMM41, AMPD3, WDR48, SCIMP, AP3S1, ZNF106, MANSC1, RALGAPB, PARP11, BDH1, TTC31, VHL, ZNF774, EXOC7, ETV1, NDUFAF1, MTRES1, ADAMDEC1, NFATC2IP, FLVCR1, DPH1, LSM7, COIL, ZNF671, PRPF4, SHB, WDFY4, MARCO, EFHC1, CCL13, STXBP2, SLC25A30, NOCT, RPL28, SUB1, KRI1, TDRD7, CAPN9, ARID5B, CENPN, CHD7, LYRM9, MAGI1, C17orf58, PTPRC, TNFRSF17, MSANTD2, NOL12, GZMH, DEPDC5, ARHGAP17, UNC5C, ACTG2, TNIP1, ZNF75D, ATP10B, OGDH, ZC2HC1A, SACK1H, TLR7, LRATD2, NACA, MAP7, TMEM94, FGFBP1, GABARAPL1, SLC38A2, IGLL5, UAP1, NCR3, AMD1, HCST, DKK2, AP2S1, GNAI2, GFPT2, GIT2, SLC9D1, SHC1, MADD, IDO1, DHX34, CRYZL1, SLC35B4, PELO, CD24, SLC25A1, INSR, POLR1C, LYPLA1, CCL7, FDFT1, DENND5A, CDK11A, NCKAP5L, POGLUT3, NEFH, PHF8, CPNE2, LHFPL2, C14orf93, NOP53, NDUFA3, LILRB5, ZNF438, MVP, PHF14, SPI1, ZMYM3, CSTPP1, HMGCS2, AKAP1, CLTB, PCF11, ANKRD54, SCRIB, NT5DC2, NAT9, RUNDC1, FAM222B, SPATA2L, FMO3, TRAF3, CD180, PSMD2, SEPSECS, ENDOD1, MYL11, SURF4, CLPX, CXorf38, TXNDC9, PGGT1B, ARHGAP9, REPIN1, CCL23, SAT2, PHIP, PPP3CC, KRTCAP2, CIRBP, RUBCNL, NKG7, NFKB2, ACTR3, SLCO2B1, SPPL2B, TMEM216, GTF2B, ELOVL1, TSPAN14, NBPF3, ELOVL5, GZMK, GSTO2, DDX24, ZNF182, ANKRD10, RPL4, FLOT2, ZRANB2, LMOD1, FXYD5, PRR12, POLR3GL, LILRB4, SH2D1A, ETF1, MEF2A, TRIOBP, SMIM8, VRK2, ARL6IP1, RRBP1, BRWD1, CEP95, SNRNP35, IL4R, COX20, UCKL1, IGBP1, ARL6IP4, NOA1, LZTS2, BCOR, CDK5RAP2, OPN1SW, BACH1, POLRMT, PLPP1, ZNF26, DAPK3, FBXL20, ZNF260, ZNF7, RBM24, PRKCZ, RFX1, LTF, NTAQ1, ERI2, TBC1D9, DDX51, SPSB3, KAT6B, ZNF564, IST1, NBDY, HDDC3, GABRP, NUB1, COL23A1, UBL5, APLP1, ING4, PLEK, ESYT2, HDAC2, P2RX1, ADNP, ATOX1, C2orf68, TMED4, PLLP, APEX1, C16orf54, YARS1, VWA8, ZBTB48, PABPN1, SNW1, THUMPD2, SLC61A1, RC3H1, TNC, SIGLEC1, DECR2, ABCB7, C6orf136, CRISPLD1, SEM1, SPINK4, ZNF8, BTBD16, RBMS2, LAMP5, SYNPO2, AGO4, OST4, GINM1, BHLHE40, MTM1, MCAT, MAU2, CD19, TNFSF13B, NANS, YJU2B, ZNF347, PLOD1, POLE3, REXO2, SLC25A25, CXCL11, C1QA, CTSA, TBC1D32, RABL2A, MRC1, TYROBP, RPL13A, ZNF653, ZFTA, ATG101, CYB5R2, SUMF1, IMP3, ZNF595, TKFC, ACKR1, C3AR1, ARRB2, PTPRG, BCLAF1, SAFB2, POLL, EP300, RNASE6, MPI, VPS35, TAB1, CCR2, ATG3, ZMIZ1, TMEM68, PFKL, SLTM, FKBP14, CEBPZOS, CHAC2, FBXL12, DNAJC1, SLC22A3, EXT2, TMEM38B, SLC36A4, RWDD1, ARMCX5, MBNL1, IL21R, POGLUT1, PDIA6, CD46, ENOSF1, PTCD1, TAF1C, STK11, OR51E1, CC2D1A, SLAMF6, PWWP3A, SLC25A5, TRIM44, CD2AP, ZNF365, STX5, FANCL, COMMD7, STOML1, RNH1, MROH1, UGP2, SMPD1, PRRG2, LRTOMT, PSMB2, CDAN1, PCMTD1, IKBKG, ANAPC7, CSF3, AKAP13, PITPNB, HECTD4, SIGLEC12, CSF3R, PPM1F, NDUFAF5, APP, EVL, RPS11, SPRED1, MPZL1, MYH11, ECI2, AMPH, ZNF138, PRXL2B, MKRN1, ITGA9, SIRT7, LIN7B, CCDC85B, YKT6, P2RY10, IFNGR1, UBAP1, AIFM3, CFLAR, RBM7, CXCL12, SAMSN1, TFE3, PASK, CTSG, ATP6AP1, BICD1, PRR14, LRRC37B, FAM117B, CBX8, GTF2H5, HNRNPA1, CFAP69, NR2C1, PWWP3B, PTHLH, FAM193A, TXN2, ZKSCAN8, TMEM185B, HSPB6, VPS26A, ATG13, METTL3, BTN3A1, ANXA7, RNF207, SLC25A42, SCML2, MAST4, AKAP17A, ARGLU1, WDFY3, GALNT2, PPP1R3E, SREK1, ZNF19, IL2RA, SYN1, DTX3L, MAX, DCAF8, MRPS10, CCDC57, ANP32A, MALT1, CCDC120, TBX18, CD37, SPIB, TRIM11, DOCK4, BCAP31, AGAP3, TPRN, ARHGAP1, ITGB2, TBCK, TSPAN9, SLC7A9, CXCL9, INTS8, METTL25B, C4B, DZANK1, POLR3E, MT2A, GZMB, TRMT13, GATD1, PXYLP1, KMT2D, OSBPL10, RPL14, CLECL1, ZDHHC14, DCAF16, TEAD3, RUNX3, P2RY13, CD22, PRMT1, HSPA13, FCGR1A, ZNFX1, UBE2J2, RPL6, TTC39B, MAFG, DDX19B, EIF4H, INTS3, FCHSD2, UNC5CL, LETMD1, LAMC1, UTRN, PHC1, STK40, HADH, ITGAM, MYO1E, ZNF461, SUFU, DLEU7, NECAP2, PSMD1, EIF2S1, FUZ, PUM3, GSTM2, CAPN14, CFAP298, HAT1, SNX29, ZNF571, CLEC4E, CASP9, CACNA2D2, CILP, MRPS25, EXOC1, INPP5B, SRPRB, ARHGEF3, MAPK14, CACFD1, CCNB1IP1, B9D2, AIF1, MPHOSPH10, KIF13A, ENOX1, ENAH, GTPBP8, PPP1R10, MED27, PNMA2, TARS2, RRN3, OGFOD1, GDPGP1, RALB, SRF, SNX14, ARFGAP3, MGA, GPATCH2, SIGLEC10, BCLAF3, SBNO2, CAPN15, CEP55, ABHD12, SPG7, TAF13, PCGF5, COA5, KATNIP, DNAJC28, PSAP, ZNF621, ZNHIT2, PPP2R2D, LMF2, FBXO38, CCM2, PGM1, HDLBP, PACRGL, ARMCX1, MTFMT, TFEB, FCER1G, FCN1, CCL18, RAB11A, DIP2A, TNFAIP8, CLASRP, GALNT17, CD48, PTCD3, ILRUN, HS3ST3A1, DLX6, PPM1M, DOCK2, CHRNA10, DIS3L, BAIAP2, MYO6, TNFRSF9, BLOC1S4, SBDS, UQCRH, MCCC2, RBM6, RHOH, ZNF485, UACA, GOLPH3L, GLB1L, ATG4B, SEC61B, CHTOP, CXCL5, AARSD1, POU5F1, SRP9, LIAS, STEAP1, KCTD9, ATP6V0D1, FBXW5, MED28, NBAS, SLC16A4, CAMKMT, SIT1, GDPD1, FBRS, MAPKAP1, LIMK1, BLOC1S1, RANBP3, KIAA0930, ZNF562, NT5M, ZNF112, CLK1, RPL3, ANXA10, DIAPH1, ARSD, PFKP, SAR1A, RELL1, INO80B, PRDM8, SLC6A16, STAU2, DGUOK, ZNF446, CARMIL2, SLC16A3, TMEM260, HIC2, RFK, SNX15, TMCO4, ARID1A, PRDX4, ZNF624, DNMT3A, PLN, CSF1R, PCDHGA10, NTMT1, TCAIM, BORCS5, BCDIN3D, SERPINB7, YJU2, NAA40, ANAPC4, CHURC1, ZBTB46, TRIM52, RABEPK, SPSB1, TLR8, PIERCE1, TXNDC15, HTATIP2, DUSP28, GMIP, RPL18, GTF3C2, COX7A2, ELP4, SIK3, ASNSD1, SLAMF8, SFXN4, ZNF786, PDCD1LG2, AKAP8L, GMFG, SAFB, WDR83OS, TUG1, CD302, AIMP2, FGD1, NAAA, WWC2, MTERF2, NCALD, COX7C, MRPL53, RHCG, VAMP3, TDG, IRAG2, VDAC2, CCDC50, IARS1, HARS2, AOAH, RBM39, RSAD1, SLC66A2, TADA2B, NDUFA1, PGAM1, RAB11FIP3, AARS1, PRDX2, ITFG2, SLC15A1, CPSF6, PAN3, ELMOD2, STAT6, GRB2, IGFL2, ZNF383, SYPL2, MRPS26, NUP42, PIAS4, OXLD1, ZBED5, RBIS, H3-3A, LRRC27, CYB5R3, RNF215, SERPINH1, KRTAP5-10, NLK, PIGG, TSNARE1, AIDA, ZNF202, ZNF219, ZNF77, ZNF565, RNPC3, CD69, ATP5MC2, RNF44, ACADSB, POU2AF3, PGBD2, ACIN1, CD79B, CTBP1, ZNF549, BTBD2, PIPOX, SAA2, SMIM12, MTRF1, ZNF875, CAB39, ANKRA2, FBXO21, CLK2, CEP19, KAT2A, PHC2, ELMOD3, CNN2, HCK, GMCL1, NUMA1, STAP1, ALG13, SCAND1, ASPHD1, MTFR1L, DPH3, NSUN4, SHANK3, PPP2R3C, LRRC25, JAK1, SLC2A4, PRPF38B, SETDB1, LILRA6, CERS4, ECHS1, ZNF557, VPS37B, CCNL1, SRSF6, HAMP, MAP2K7, MYL12A, ANO9, SLC9A1, ZNF57, TADA3, MS4A6A, UBE3D, RRAGC, IRF4, MS4A14, RWDD3, HIVEP1, EHBP1L1, PDCD7, KATNA1, CLIC5, PSMD9, TRAPPC2, VPREB3, FAM219A, TRMT10A, ECI1, CSRNP2, CNN3, CCL20, CXCL10, SETD5, RPRM, HES6, SUDS3, ZNF680, LAG3, SUPT20H, CORO1B, SLC66A3, PLAGL1, SLC10A5, FER, NPRL2, COX18, PDE5A, SNCAIP, TSLIG3C, C19orf73, TRIM33, HSD17B7, PJA2, FERMT3, LOC102723407, DYNC2LI1, METAP1, SPIN3, KDM1A, PRPS1, ANKRD29, AAAS, TFEC, HYKK, PRDM2, AFTPH, RIPOR1, BTF3L4, MTA1, DNAJC4, PLAAT2, GAK, HSPA8, CAPN13, ZNF354B, MACO1, DNAJC16, GPN2, RMND1, UBE2Z, ZSCAN29, COX4I1, AP1AR, DMTF1, CAP1, PSMC3, MAPKAPK5, GALE, BCAP29, ARFGEF1, EPB41L1, PDCD1, FGFBP3, USP21, FAM13B, ZNF233, CCL4, HEXIM1, OSBPL2, ALOX5AP, ATP6V0E1, ARID2, TRA2A, KRT14, LRRFIP2, TMEM69, TMEM25, ZNF414, WDR77, ZBTB3, ANKMY1, NSMF, PTRHD1, QSOX2, ABCF2, TRAPPC6A, GNA12, GDPD5, PTPN1, MINDY2, RNASEH1, XRCC4, ARMCX6, ZNF419, ZBED8L, PPP6C, ACTR3B, ZBTB45, NIBAN2, DUSP8, SRSF11, GASK1B, NFKB1, ARHGAP12, ANKS3, SLC67A2, KLHL24, WDR73, SUMO3, G6PC3, RPUSD2, THAP3, FRAT2, GPHRB, ATP1A1, ILF3, TSKS, CLEC4G, CDCA5, PXK, CNN1, RAI1, CD99, GNG12, AKIP1, SEC22C, CXCL13, DCLRE1B, APBB2, ATG4D, EIF2B5, SFSWAP, LACC1, ZNF784, TRIM27, ANKAR, THAP10, MEF2D, C1QB, MAN2C1, TP53RK, CENATAC, ZNF275, MED12, PTK2, WDR6, GRSF1, THRA, KLF6, PPP1R35, RC3H2, MZB1, KRT6A, ARHGAP23, FHOD1, FKBP15, PSMD5, OTUD1, RETREG3, CCDC66, GOT2, DISC1, PDIA5, RBM4B, MMP16, KDM6B, NREP, ILDR1, RAP1A, CDH1, AFMID, CYP2D7, TMEM109, COX5B, ATP13A1, CD209, NUDT16L1, TMEM17, BCL3, CRTAP, KLHL21, GLIS3, RPL30, RBM5, SLAMF1, ZNF33B, BMP5, BUD23, ZNF669, PPIP5K1, GATAD1, LAMTOR5, INCA1, MAP4, PTGS1, TAS2R4, SLC39A1, C18orf32, MARK4, ETV3, TAF4, IL7R, NELFCD, UFC1, RPS6KA4, PYGO2, TANC2, CD79A, GFOD2, CRTAC1, DEK, TMEM53, RIOK1, COQ7, ADAT2, MMP3, ANGPTL1, BRD1, NCKAP1L, COX6A1, MTMR4, IL10RA, C1orf216, ZNF230, MARVELD2, CCER2, CFAP68, SNX24, RAP2B, SMPD2, KANSL1, SLC41A2, HACL2, WDR59, CHSY1, ZDHHC20, YTHDC1, ZNF444, SRSF1, ZNF700, CCDC174, CCN4, PRDM15, JDP2, RPH3AL, NIP7, PABPC4, PEX19, KDSR, AGTPBP1, DES, MDM4, WDR27, SNX8, MRI1, PDCD2, PLEKHB2, GDI2, TOP1MT, EWSR1, ZNF514, SPATA7, PTPA, NGLY1, MNDA, WSB2, CKAP4, RHOA, NFYA, GUK1, ARHGEF1, MBD1, KRABD5, UFSP2, CCDC157, RHOC, CLSTN3, FAM3D, RPL19, CSRP2, KCTD10, SELENOO, KANTR, HOXB7, MRFAP1L1, COQ2, BCAR1, FYB1, SCMH1, ITGB1, ASIC1, MCFD2, FPR1, TNK2, GEMIN2, HEMK2, TIMM17A, BICRA, CASP6, RXRA, ODF2L, TMBIM4, FRG1, NRBF2, ZBTB49, FBXO46, KGD4, PRDX6, RNF166, LRCH1, RNGTT, ZNF566, BPHL, RILPL2, SLC44A2, TOM1, KMT2B, UBE2Q2, NIN, MYG1, MT-CO3, GNAS, SLC38A1, CD52, RNF20, CMC1, UQCC1, OSBPL5, SNX19, ESD, UBE2J1, IL13RA1, SDHAF4, ZNF91, VCL, DDX17, ERVK3-1, ZSWIM1, NXF1, SYDE2, CNP, PNMT, SRRT, LLGL2, SRSF5, ZNF248, DLG3, EVI2B, TMEM168, GIGYF1, PCNX1, TIGAR, MYL6, ZNF664, RYR1, ERCC5, DNASE1, DKK4, TTC19, PABIR2, AKAP8, OSBPL8, PLPPR4, POC5, CEACAM4, GOLT1B, MMACHC, MAEA, GXYLT1, SARS2, FBXL18, SMARCC2, ERG28, ANKHD1-EIF4EBP3, PRPF39, BACE1, ZNF586, BTK, SETD6, SPTSSA, CMKLR1, ZFTRAF1, CCAR1, CTPS2, SIAH2, ZNF574, KIAA0513, ARAF, FIG4, FMO5, TIMM44, LSP1, KRT81, FPR2, LRIG2, ZNF713, FBXO10, HMGCL, GM2A, MID2, RNASE2, PAM16, ZNF585B, ZBED1, SERPINB8, EID2B, LILRA5, CD14, U2AF2, QTRT1, AGAP4, MS4A4A, PPIL2, PNRC2, SLX4IP, COX6B1, CYTIP, SNORC, ZBED11, CFP, APCDD1L, ADGRE1, LCORL, SEC23A, MRPL38, ODAD4, ANK1, RBM4, RGL2, LDB1, PIGK, MKRN2OS, ULK3, PYCR2, SLC8A2, FMO2, CYP1B1, ZNF749, CHI3L1, ZNF385C, DMAP1, TARS3, RASSF3, CRH, PBX3, CEACAM21, FGL2, MED25, CSNK1E, ARHGAP18, RELCH, TFAP4, DUSP22, SP100, PTX3, SETX, ECE1, TEAD2, ARV1, BCL2A1, MLYCD, CIAO3, CCL8, XPNPEP3, ATXN2, ZNF280D, CASQ2, KPNA3, PNKP, CDKN3, CAMK2G, ZNF32, CNOT3, FCSK, ACYP2, QKI, ACAD10, IQGAP1, TFCP2, NFE2L1, CYTH3
